Source: Rummagene, which extracts columns of genes from supplementary tables. Genes are given as human symbols even where the study used another organism, and not in the table's order.

Genes (208): PPP1R16B, MLST8, CLCN4, METTL1, UBXN6, ALOX15, IL11, SPAG4, OCEL1, RSL1D1, KCNA1, RBFA, NLGN4Y, TMEM145, YWHAB, SLC8A3, FOSB, NPTXR, TIAM1, GDPD1, TDRD9, RITA1, GARIN5A, TOM1L1, CACNA1H, ABCC1, ATF5, PGK1, SSBP4, SLC16A2, MFSD12, USP11, RETREG3, RTL8B, CLCN7, EEF2K, PDZD4, HEXIM1, ST13, TMEM63C, FAM90A1, OTUB2, HAP1, SCN4A, SLC1A6, CEP76, MAGED1, ASIC1, KCTD17, CHRNA3, RRP7A, GLCE, RTL5, DLG3, CEMIP, CYP2A6, MAPK8IP2, NIPSNAP1, CTSF, ADAD2, SYNE4, UNC13A, LRRC10B, WDR25, TJP3, AKAP5, DCAF4, SP6, AMDHD1, KLHL33, BRI3BP, ZNF285, CASKIN1, R3HDM2, ZNF541, ABHD12B, UCHL3, DUOX2, INHBE, ZNF267, BEAN1, RABGGTA, GTSE1, DDA1, BMAL2, NCAN, SPRYD3, GSE1, ST8SIA5, TVP23B, LONP1, CSNK1G2, CALR, ZNF57, GDAP1L1, NF2, WSB2, CA7, SIPA1L3, TNPO2, WDR7, MYZAP, RSPO4, ADPRM, FZR1, TMEM74B, TOX2, GATD3, CACNG5, MARS1, KLHL22, RBBP7, CDK16, MINK1, CHRNA5, GAS7, CA10, ATL1, UBE2Z, NUP93, CPLX3, AP1B1, AGAP2, RNF26, RAI1, INSYN1, FRY, TMEM38A, CCNE1, ZNF681, ADCYAP1, FAM219B, HAPLN4, PANX2, KPTN, FERRY3, MTHFD1, SLX9, SV2B, TEDC1, RAB40C, RAB9B, LDOC1, B4GALT5, PABPC1L2B, HAS3, RNF157, NECAB3, ADAMTS10, FSCN2, CPNE7, NEUROD2, THAP10, FBXW8, ZFP64, AKAP11, PRMT7, DNAJC5, KRT18, BOLA2, USP25, BEX1, FOXJ2, HIPK4, ATP8A2, CIAPIN1, VSTM2B, BABAM1, CACNG3, GOLGA8H, CBX8, PSMD3, PDXK, CDK17, DCAF12L2, KCNJ6, U2AF1, KBTBD7, TOMM34, ARCN1, MBD1, SHANK3, PKIG, KPNB1, SMIM17, RRP1B, SHROOM2, ARMC7, ITPKA, MPPE1, ARL2BP, ADSL, MAGEE1, RADX, BMP4, LYSMD2, PIP5K1C, HSPH1, ZCCHC18, ZNF780B, RUNDC3A, MBOAT7, DEDD2, TUNAR, CACNA1A, MGAT3, NRSN2, RAB11FIP3
Column: elife-70779-fig8-data2.xlsx-Raw_enrichment_results-Unnamed_1012
Caption: of the adjusted p-value of each term. See also Figure 8—source data 1 and **Figure 8—source data 2**  Enrichment results of the genes in the consensus module (colored ‘turquoise’)

Genes (208): LENG9, HS3ST4, CMTM4, CBX7, ZNF473, IGFBP6, RAB40C, MEIOC, RAD51AP1, HDHD2, TAOK3, GLCE, KLHL10, TCEA2, AFG3L2, ALKBH6, PDXK, LMO7, ACR, TPSB2, SYT7, ADARB1, NPIPB12, KCNA5, LPIN2, ZNF519, C14orf132, SENP8, TLE5, GID4, NF2, CDKN3, L1CAM, GTPBP3, SPATA2L, SACK1D, NCAM2, NOMO3, MAGED4B, APAF1, LTK, TBC1D22A, MFSD12, BTBD2, POLR2C, PABPC1L2A, DDX6, AKAP8, MIEF1, TJP3, ASPDH, PLBD2, RTN2, GSPT1, ZNF526, ARHGDIA, RPS6KA6, CYP24A1, ZNF835, AFG2B, ZNF180, PI4KA, RTBDN, B3GLCT, MSL1, SCG5, KL, TEF, ZNF726, MEAK7, DPF1, HEXIM2, TMEM185A, PIP5K1C, RHBDL1, NOP9, HAPLN4, RTL8C, ALDH1A2, SPTB, ZFYVE1, CACNG4, SACK1G, NGB, ATP23, ULK3, ELL, FAHD1, NIPA2, AIRE, SHANK3, PPP4R4, SMARCA1, PKIG, MTRF1, GDAP1L1, THOC5, KLHL42, MMD, RNF128, DDX24, UBE2S, MINK1, ATRX, MAP1S, ARL2BP, PHOSPHO1, KCNK15, TBC1D8B, ST8SIA2, PACSIN2, RPP25, SLC25A17, C17orf107, MATK, TUBG1, ENOX1, SMPD3, CHRNA3, ZNF77, SYN1, CBX4, MAP2K4, RASGRF1, ZMYM3, MMP24OS, DBNDD1, ADAM21, USP2, PGP, JPT1, L3MBTL2, FAM90A1, USP11, DDA1, GATD3, DNASE1L1, TRIM9, C16orf95, NEXMIF, BEGAIN, YPEL2, RBM12, TMOD2, DENND6B, BCAS4, LMAN1L, C2CD4C, M6PR, POLR3E, TLNRD1, REPS2, ZSWIM4, ADNP2, NFE2L1, ZBTB25, SEMA6B, RRAD, PIP4P1, MARS1, CX3CL1, CNFN, TSHZ3, TOM1L1, PABPC1L2B, RGS9, AACS, INHBE, PRPSAP1, MAP3K10, SIN3B, MRPL10, TESC, FKBP1A, HUNK, SCO1, ST8SIA3, TRIB3, SMARCD1, ELK3, SPRYD3, RNF6, ZSWIM9, TM6SF2, CCDC157, KIF23, PSPN, TMPRSS6, SPTBN4, SKA1, ASPG, CYP2A7, ZNF562, CCDC87, ATP6AP1, IGSF5, SYS1, TP53TG3D, MARCHF9, KIF5A, CHTF8, CTSA, RAD23A, NAPA, NIN, CLCN4, MSL3, C19orf12
Column: elife-70779-fig8-data2.xlsx-Raw_enrichment_results-Unnamed_1013
Caption: of the adjusted p-value of each term. See also Figure 8—source data 1 and **Figure 8—source data 2**  Enrichment results of the genes in the consensus module (colored ‘turquoise’)

Genes (209): USP10, SP6, CD27, NDUFA9, GPX2, NHS, CAMTA2, RMC1, TMEM59L, PHF20, FMNL1, PHLDB3, RASGRF1, SIRPB1, ANKRD27, DHX40, TMEM179, TLE6, ATP1A3, B9D1, NACC1, HSFX1, SLC16A7, MOCS3, ZNF335, RDH13, SPINT2, DYM, RORA, TMEM143, MAZ, RANGAP1, FAM174B, UBE2Z, M6PR, MIS18A, CFAP410, SPTBN2, COX10, FBXO21, PVR, PIGT, PIN1, CPLX3, MYCBP2, CCNE1, DGKE, C17orf107, RAPGEFL1, PDYN, YWHAB, PCBP3, CDK17, GATD3, DRG2, TUBGCP5, CA7, OCEL1, GCH1, MED6, KCNC3, SRXN1, UNC13A, PPP4R4, COX11, HDX, MAST1, TMED8, C2CD4C, GNA11, GSKIP, RNPS1, TTLL12, SHISA9, SEC14L6, TBC1D16, GCAT, UBE2I, KCNN1, APP, KATNB1, SCAMP5, SMIM10L2B, CES3, LETMD1, RIOX1, PLCXD1, PEG3, CIAPIN1, SLC25A14, DBF4B, MSL3, ABCA3, TM6SF2, VSTM2B, GGA3, MEIOB, MATK, MAP1S, EPS15L1, PSMD12, TAFA5, CALCOCO1, ABHD12B, ACSL4, RIMS4, ADPRM, NIPSNAP1, CDK8, TIPE1, AIRE, IGFBP6, CHRM5, LTBP4, FAM156A, TUBG2, TTC9B, AKAIN1, FRY, ZFP90, AP1S2, SPRING1, UPK2, STARD5, VPS35, GDI1, ANKS1B, WDR24, CACNG5, SNAP29, SLC30A4, SERP2, PIP5K1C, SHC2, RTL9, ZSWIM9, CYP27B1, PALM3, CEP76, SREBF2, NONO, PIK3R2, LEO1, NR2E3, GSK3A, HS3ST2, RPS6KA6, NBEA, FANCA, CABP7, DOK5, DOC2B, CLIP3, RHBDL1, PCP4, ZNF628, ST13, CATSPERG, CDR2, SUDS3, VWA8, MMP24, UBE2O, SRSF6, EPB41L3, NEDD4L, PARP6, LRRC4B, SBF1, GABARAPL1, ZFR2, MIEF1, TMEM132C, PTHLH, MARS1, UBL4A, KIF5A, NYNRIN, ZDHHC15, AKAP5, PIP4K2C, ELK1, ZNF219, ZNF41, YJEFN3, FBXO31, RPP25, LRRC49, DLK1, KDM8, UTP4, ACLY, SPOP, CHIC1, PABPC1L2A, AP3D1, GNG2, SLC25A41, VPS39, OPA3, DCC, DAGLA, TMED3, KCNK15, LOC102724594, FRMPD3, MAFG, CACNA1I, THY1
Column: elife-70779-fig8-data2.xlsx-Raw_enrichment_results-Unnamed_1014
Caption: of the adjusted p-value of each term. See also Figure 8—source data 1 and **Figure 8—source data 2**  Enrichment results of the genes in the consensus module (colored ‘turquoise’)

Genes (210): METTL1, FBXO22, CCDC91, CSRNP2, SLC35E1, SYNGR4, HCN2, TLE5, PRRT2, URB1, RNFT2, CAMTA2, STK35, DUT, FBXL16, MATK, ULK3, BLTP3B, ORC6, WFDC2, VAMP1, SLC12A6, VN1R1, GSG1L, JPH3, GSE1, TMED3, GABARAPL1, FEN1, GALR2, APAF1, NUMBL, TMEM143, LIPG, NOTUM, CIC, SLC37A4, ABHD8, MINAR1, PIP4K2C, SHC2, ADSL, HLF, YJEFN3, AKAP10, EFTUD2, MAP2K4, FAM117A, FRMPD4, BAIAP3, TUNAR, UBL4A, TAFA2, DGKH, TOMM40, ALKBH5, KCNA1, IL13RA2, SRRM4, GALR3, KATNB1, SGSH, RTL1, SENP8, SIRPA, THAP10, CACNA1I, PIK3R2, TEF, CRHR1, MBD2, RRAD, PRH1, ACOT4, SPTB, SEH1L, AIRE, ARSG, TTC9, APOOL, L3MBTL1, AKAP1, HIPK4, MEX3B, ZFR2, DCX, RAB15, TXNDC16, ZNF575, CEP170B, RAB3A, CCNF, CILP2, PTPRS, CELF6, HS3ST2, ATCAY, EPS8L1, TNFRSF13C, P2RX6, SCAMP5, CBX5, EPB41L1, GRIK5, NIP7, SMIM10L2A, WIPF2, QPCTL, BECN1, SLC16A2, OBI1, MAB21L1, CBLN4, RIMS4, WASF3, TMPRSS9, CATSPERG, DCLK1, HS3ST3B1, CALR, GRIK4, SLC35E4, ARHGEF25, SPIRE2, RPH3AL, TSHZ3, CLTC, MAGEL2, ARHGAP36, KL, SYN1, G6PD, SYNGR3, ZNF106, CA12, ARHGAP28, RAI2, UQCC1, LRRC28, SCRT2, DDA1, GARIN5A, ACSL4, TRPM2, EPB41L3, USB1, SIAH3, CDH3, C19orf12, GLT1D1, POLR2C, WNK3, NPIPA9, ZC3H7B, CYGB, CABP7, FTSJ1, ANKRD29, KIF5A, MYG1, SYAP1, NOS1, KLHL26, GRP, MRTFB, RYR1, MAPK6, CRB3, ZNF711, LRP3, PHOSPHO1, NFE2L1, SHFL, KCNG1, CES4A, MOV10L1, PRDM15, SYT3, MAP1S, ASMTL, ZNF385C, WDHD1, SUPT16H, ADAMTS5, IER2, RPS6KA6, SAMD15, VRK1, MAPK8IP2, CELF5, RTL5, CACNG4, MPPED1, KCNN1, COL6A1, CCDC157, TOMM34, WDR24, ZFP3, SUMO3, STXBP6, USP31, CDH22, CCDC106, ZNF382, RBM11, TOP6BL, MAST3, PRKACA, PRRG3
Column: elife-70779-fig8-data2.xlsx-Raw_enrichment_results-Unnamed_1015
Caption: of the adjusted p-value of each term. See also Figure 8—source data 1 and **Figure 8—source data 2**  Enrichment results of the genes in the consensus module (colored ‘turquoise’)

Genes (211): TBCEL, PTPRM, UNKL, SREBF2, CCDC157, TMTC1, CACNG1, MED26, FAM110A, SUCLA2, PIK3R2, GNG13, CACNA1A, PPP1R12C, EPX, LIAT1, ICAM5, FZR1, INSL3, KCNA5, SPTBN4, SLC16A8, RBBP7, CFAP410, ARHGEF25, KATNB1, ZFR2, SYT12, MAGEE1, IL13RA2, ANKRD27, DLGAP4, MYO5B, FAM219B, ZNF582, CPEB1, SLC9A6, NDFIP2, TMEM132D, KAT7, PMEPA1, SLC7A4, TMEM266, SEZ6L2, EGLN2, HNRNPL, ADSL, MANSC1, TANGO6, TERF2, ARNT2, KCNH4, CALCOCO1, SHANK3, TCP10L, CES4A, BCL11B, SLX9, GGN, GNA11, ARHGAP44, SCML2, ASMT, SIPA1L3, FBXO22, RAB3A, SEPTIN3, SPOP, GPR137C, SBK1, DKC1, TUBB4A, NACC1, KRT17, SULT4A1, TINCR, CERS3, CLPTM1, MC1R, NDN, GABRQ, SPPL2C, FGD1, MIEF2, SLC35D4, MMD, STS, KLHDC4, RAC3, BCL2L10, PARP6, ADGRL1, NAP1L3, WDR44, EARS2, NRIP1, IFFO1, CIT, ACTR6, INCENP, RAB27B, G6PD, SLC25A17, OSBP2, PTGES3L, MINAR1, NOVA1, TEDC2, KCNJ12, FBXL16, COPS2, HSP90AA1, C14orf132, PIP4K2C, RNF152, HDIP1, ACOT8, CA4, SOHLH2, SENP8, TMEM145, KSR2, PNMA1, GPR12, SEC14L6, HRK, AHSA1, ZFP3, STK26, SLC9A5, IKBKG, IRGQ, TRPC5, CCNE1, LPCAT4, DDA1, NUP88, USP31, GPX2, TTC39C, SHANK1, CRTC1, GNG7, NMT1, SUMO3, MMP15, MXRA7, MADCAM1, ANKS1B, AHNAK2, GTPBP3, SSTR2, GRIN2D, ZNF711, PDCD2L, PIGT, PPM1H, HERC1, PBX4, SYNGR4, FTSJ1, TMC2, CDC6, FBXO34, PABPC1L2B, PANX2, FTCD, PDE4C, TMEM200C, ARIH1, MAP3K9, GDAP1L1, ATCAY, FBXO31, ATP9A, PARN, LRRC4B, PDYN, PKD1, NBEA, AKAP11, HYOU1, SULF2, DMWD, YWHAB, SLC26A11, NMRK2, EIF2S3B, ATP23, PRPS2, PDE1B, GPHN, RNF157, KCNS1, DEDD2, TTC19, TBC1D25, SPAG4, LRRC57, CILP2, POU6F1, RLIM, DCLK1, POLRMT, ZNF772, TIAM1, RAB2B, UBE2Z, TFF3, DESI1, RTL9
Column: elife-70779-fig8-data2.xlsx-Raw_enrichment_results-Unnamed_1016
Caption: of the adjusted p-value of each term. See also Figure 8—source data 1 and **Figure 8—source data 2**  Enrichment results of the genes in the consensus module (colored ‘turquoise’)

Genes (210): CAPRIN2, WDR13, EIF2S1, GNPTAB, COCH, UBFD1, JMJD6, NOG, GABRB3, FDX2, HAS3, ZNF181, ZSWIM4, AP3B2, BICDL1, PPP1R1A, PITPNM3, ZNF416, ATP6V0A1, CACNA1H, RAB22A, CYTH2, HUNK, ELAC2, PAK3, ZCCHC12, HCN4, HTR2C, KLHL13, NOS2, WFDC2, NUDT15, PNMA6F, TRAPPC2, NEXMIF, BRCC3, EEF2, FGF13, TDRD12, CSNK1G1, PIP5K1C, MAPK8IP2, LRRC37A, SHROOM2, BORCS5, RAB26, PCDH19, RNF215, PTPRM, MAST3, BRSK1, TVP23B, CLCN7, RAB12, MEI1, SLITRK1, MBD1, TCF20, JAG2, GSKIP, CDH7, COG1, NETO2, MAB21L1, SLC16A7, CACNA1A, SLC9A5, HCN2, TMEM266, FAM161B, FZR1, GEMIN4, FAM133A, CDKL5, CENPV, MEGF8, PSMD12, GNPNAT1, EBP, RAB3A, PNPLA5, SLX9, TUBB3, ITGA3, KICS2, INPP5J, DPF1, RGS6, SPRED3, CBX5, LRRC36, ZNF93, RPP25, BAIAP2L2, KRT222, ANKRD27, WDR7, SPOP, PDE4C, AKAP8, RFC5, CYP46A1, PTGIS, SPATC1L, SAFB, GRK2, GRIN2D, UNC13A, RPAIN, MAGED2, THUMPD1, DOK5, KAT7, HS6ST2, B4GALNT1, PARP6, HAUS2, SYS1, ZNF667, SOHLH2, PABPC1L2A, PLCXD1, SSBP4, SLC35E4, CELF6, EIF3C, TOX4, FGF22, NPTX1, HEXIM1, PCBP3, RAI2, GNG13, RSPO4, TBC1D24, ZSWIM3, RIMBP2, VPS11, PIANP, DUS1L, BLTP3B, NOP56, USB1, SLC25A17, CHM, TMEM38A, CABYR, EARS2, DKC1, EML1, LRFN1, TNFRSF13C, MAPK3, ALKBH1, NOB1, CLEC4G, JPH3, MYPOP, PPP1R37, TECTA, ARNT2, MEIS2, ZNF839, PRPSAP1, RMC1, HAP1, GALK2, SUGP2, ENOX1, MANSC1, RBM12, NDRG3, CD27, NOMO1, LTBP4, CTU2, ARHGEF25, KCNN4, ST13, CFAP20, ZBTB7A, USP12, CHODL, KLK5, INTS5, TM2D3, YPEL1, CCNA1, RAB15, PGK1, B9D2, NLGN4X, APPBP2, GNB5, FBXW8, CEMIP, MTMR4, TRPM2, GTPBP3, IFNAR1, SLC35F4, SLC37A1, RUNDC1, ZNF554, SLC4A8, ZNF14, TTPAL, PEAK1, ZNF526, TMC2
Column: elife-70779-fig8-data2.xlsx-Raw_enrichment_results-Unnamed_1017
Caption: of the adjusted p-value of each term. See also Figure 8—source data 1 and **Figure 8—source data 2**  Enrichment results of the genes in the consensus module (colored ‘turquoise’)

Genes (210): DCTN5, VAPB, REXO5, B4GALT5, ST13, CABYR, SCAMP5, CCNA1, PITPNM3, DSN1, CASKIN1, TPSB2, ATP6V0C, EPB41L1, ELL, RASL11A, WDR4, MMP17, PDE4C, ZFP92, NRXN3, TRPC5, CSNK2A2, NKPD1, DEF8, PPM1E, ACR, COQ6, PPEF1, PRR36, EVL, SLITRK5, WDR44, PTPRA, UBFD1, GLRA2, VAMP1, OSBP2, LONP1, MAPK8IP3, GPATCH1, SEPTIN3, PACSIN2, SLC25A15, BOLA2, CREB3L3, KRT17, ARMH4, CTSA, PDXDC1, SSBP4, RANGAP1, COASY, COX10, MYO5A, SIN3B, PCDH19, MAGEH1, UNC13A, BORCS5, ARL17A, DCAF4, RPS6KA6, TLK2, SCN8A, CCNDBP1, HDX, PIGT, SLC35A2, NUDT14, SACK1G, LINGO1, SHROOM2, FNDC3A, TRAF3, C2CD2L, GPC3, CEMIP, ZNF57, PLD6, SPRED1, CSTF2, COL6A1, HOMER2, TMEM184B, ARIH1, SKA1, PTMS, CREBL2, PALM, ZNF521, LMTK3, ARHGDIG, KLK7, MIS18A, CHIC1, ADARB1, CELF6, KLHL10, DENND5B, DTWD1, MSL3, DIAPH2, MPP1, NLK, GLOD4, PALM3, ZBTB7A, ZNF235, STRN3, KPNA2, NEDD4L, SPHK2, PIK3R2, SLITRK4, KIAA0753, B4GALNT1, PEAK1, SPINT2, ACTR6, DGKE, SERP2, NUMBL, VRK1, ZIK1, MTFMT, POLRMT, SERINC3, DDX3Y, GPHN, IL11, PGRMC1, TAFA2, SELENOV, TESC, DCLK1, ARMC6, RPTOR, EIF4ENIF1, EIF2S1, SEC14L4, EXOSC6, CACNA1H, KLK10, SUMO3, TMX3, TLNRD1, PHLDB3, SCML2, DPAGT1, CDT1, NKRF, ZNF682, ESYT1, RAB12, ADAMTS5, RAB37, CFAP20, FASN, TJP3, HEXIM2, ZNF30, ATP1A3, MAP1S, UBE2O, RAB35, RAE1, WIZ, PARPBP, MFSD12, NBR1, ACOT8, FAAP24, TMLHE, XPOT, PCNT, KLHDC4, ASMTL, ZNF48, ITFG1, WSB2, NOVA2, PDE1B, PDK2, DNAJC28, REM2, MTCL1, EML1, MAPK1, MARCHF9, TMEM229B, PNPLA3, GABRA5, TMEM74B, MFSD11, HSD11B2, ANKRD13D, PDE4A, KAT7, SREBF2, CAPN12, LBHD1, SORL1, BMP4, NIP7, PIM2, ITGA3, ZFP28, CD276, PAFAH1B3
Column: elife-70779-fig8-data2.xlsx-Raw_enrichment_results-Unnamed_1018
Caption: of the adjusted p-value of each term. See also Figure 8—source data 1 and **Figure 8—source data 2**  Enrichment results of the genes in the consensus module (colored ‘turquoise’)

Genes (208): TPSB2, ACLY, AP1S2, PDPK1, KBTBD6, BBS4, ANKRD24, FLRT2, B4GALNT1, PDHA1, RANGAP1, CSNK1D, SIRT4, MGAT5B, SLX9, NT5DC3, TRIM37, CSNK2A2, CYGB, HDX, B9D1, FAHD1, ARPP19, DEGS2, ARIH1, ZC3H7B, EIF4ENIF1, TERF2, LOC122526780, RALBP1, AP4S1, GPATCH1, MPP3, GPR162, SIRPA, ZFY, JOSD1, CDADC1, PRKACA, HNRNPL, RNF41, SLC27A2, PLCXD1, RRP7A, FRMPD4, ARSG, CATSPERG, ZSCAN29, CTU2, PPP1CA, AMN1, FIGNL2, PPM1H, PRR19, TMEM97, EGLN2, ARSL, ZFYVE1, GNRH2, AP1M1, DBP, KCNN1, SSBP4, HINFP, CYP27B1, SLC25A41, UBE2I, PIP5K1C, SAMD14, REX1BD, ZNF335, CREBL2, SHISAL1, DLGAP4, SPIN3, PCDH19, ULK1, LRRN4CL, NSF, TAOK3, RETREG3, PDCD7, INSYN1, BTBD6, DOK6, DZIP1, ZNF626, SLC25A15, HS3ST3B1, FLCN, NPIPB12, TRMT2B, HPRT1, PDE4C, DCC, AVP, PACSIN2, IFFO1, KIAA0753, RWDD2B, ZNF470, LDAF1, CLCN4, MISP, BORCS8, AMN, TIMM8A, PHKB, MARCHF9, FBXO22, FBXO21, IL17RA, EIF2S1, OTUD5, PPP5C, UBASH3B, KLK10, ANO4, TLNRD1, CDKN1B, CHP2, PSMC4, RBM23, RSPH14, CDKN2D, ITGA3, RAB22A, CYB561, PKNOX1, ZCCHC12, PGAP6, SEPTIN6, SPRY3, ZSWIM3, CREB3L3, STARD5, IGLON5, PPP1R1A, GNAS, ZNF575, MAP1S, TGFBR3L, CYP46A1, TMEM59L, ZNF229, PIM2, DNAJA4, GINS3, MC4R, FLT3, ZNF430, RASGRP1, GNS, MLST8, CHM, SPATC1L, BLCAP, NKRF, CDKN3, BMERB1, URB1, ZNF574, ZNF689, TMEM229B, FGF22, SULT2B1, NEXMIF, LIN52, HAP1, AKAP1, UBE2S, FMNL1, KLHL13, BAIAP2, IDS, WARS1, OCEL1, SUCLA2, TTLL12, SEC14L6, WFDC2, ZNF530, ARG2, CDH22, PDK2, ATP6AP1, PISD, TM6SF1, CBFA2T3, PDCD2L, ZNF77, FXYD7, DACT1, ATCAY, SOHLH2, ADNP, ATP6V0D1, IL34, PCBP3, FADS6, PKIG, DCTN5, BLOC1S3, TAF4B, MRM3, C2CD2L, GART, GABRG3
Column: elife-70779-fig8-data2.xlsx-Raw_enrichment_results-Unnamed_1019
Caption: of the adjusted p-value of each term. See also Figure 8—source data 1 and **Figure 8—source data 2**  Enrichment results of the genes in the consensus module (colored ‘turquoise’)

Genes (207): RBBP7, PNMA8A, MEX3B, KCNK15, KBTBD6, TIMM22, HCCS, CARMIL2, PUS1, SH3KBP1, MBD2, ARG2, DSN1, PRMT5, EPS15L1, EDN3, YWHAH, ACE, HS6ST3, GATC, SRP54, HCN4, LONP2, ARMC7, JMJD6, BSCL2, ZNF711, FSIP1, PVALEF, ADARB1, CDT1, MAZ, PIANP, CRABP1, ENTREP2, ZNF430, ELL, EEF2K, DMKN, EML1, ACTN1, TMEM59L, SLC5A3, DBNDD1, ESYT1, TP53RK, FSD1, TMEM121B, ZCCHC12, TBC1D30, PABIR2, SPHK2, TNFRSF11A, SMIM17, SSTR2, RNF112, WARS1, SSBP4, SNAPC2, STS, KBTBD7, CDH22, TTLL1, MED31, YPEL2, MYZAP, TMEM145, CHP2, ANKRD24, BICD1, SYNDIG1L, ISLR2, ZG16B, TRMT2B, CCNA1, P3H3, FBXO27, ZSCAN2, DRICH1, ZC3H7B, GALC, AGAP2, ZNF649, GOT2, MAGEE1, ZNF181, DEDD2, XRCC1, TJP3, NAP1L3, ASMTL, ZNF628, GNPTAB, STK35, FAAH2, DNAL4, PPP1R9B, INSL3, FAM234B, WDR88, ZNF385C, MPPED1, HSP90B1, ACVR1B, LOC122526780, IGLON5, MTMR4, TUBGCP4, UBOX5, TBC1D10C, ADGRL1, SEPTIN6, MPP2, SARM1, BBS4, EEF2, KCTD1, RTTN, GLA, MAP3K14, CA11, CRTC1, TMEM229B, PNMA1, ZNF551, PACSIN2, B9D2, SREBF2, TMEM266, ZNF546, OTUD5, DAAM1, CFAP119, UBE2I, TTC19, LBHD2, RNF113A, PNMA3, GABPB1, NCAN, TLE6, VSTM2L, SLC35E4, MAP7D2, PALM, MOCS3, RTL6, RAB40B, WNT3, CRTAM, CHRNA5, GGN, CDKN1B, VAPB, ZNF180, TFE3, MAST3, CRB3, GCH1, EXOSC6, SHD, CARM1, MEIOB, NOS1, VAPA, MTUS2, MED9, SYNJ1, WDR25, GINS3, VSTM2B, MARK4, ABHD8, PDK2, KPNA3, CYP27B1, HINFP, RAB11FIP3, NUDT15, AVP, MAP2K1, ANKRD52, PRPS2, PGS1, VAC14, NAPG, PGRMC1, U2AF1, ABCC1, DPY19L2, SUDS3, ABCG4, PRKCB, TUBG1, KLHL26, ZNF335, KLHL10, CRIP2, CPNE7, COL6A1, PCNT, METTL1, UBL4A, BAIAP3, CCT8, PLPPR3, PGP
Column: elife-70779-fig8-data2.xlsx-Raw_enrichment_results-Unnamed_1020
Caption: of the adjusted p-value of each term. See also Figure 8—source data 1 and **Figure 8—source data 2**  Enrichment results of the genes in the consensus module (colored ‘turquoise’)

Genes (207): ZCCHC2, CABP1, GNB3, UTY, SAMD14, AARS1, SMIM10L2B, DNM1L, GLT8D2, COG1, GALNT16, ZNF671, DNAJC28, AAGAB, MATK, DIAPH2, GNAS, ACLY, CDH24, TUBB4A, UNC119, URB1, GNG3, VSTM2B, PRRT2, ATP1A3, CACNG3, AZU1, JHY, CALB2, NPTN, DBP, RFPL2, MED31, PRKCB, RAI1, C17orf100, CRHR1, CIC, WDHD1, CENPV, FLYWCH1, RNF41, EFL1, SPATA7, PIK3R2, METTL1, PPM1E, KSR2, GRB2, DOC2B, WDR25, GALNT9, MCAT, YWHAB, PPP2R1A, GPR176, REPS2, ARG2, TTLL12, WDR45, ATP6V0A1, TRAPPC2, TUBA8, ABCG4, PARD6A, SHD, SYNGR3, N4BP1, VSIG10L, CLTC, MTRF1, PNMA8B, GPI, GRIN2B, PCBP3, TAMALIN, FBXL19, SPRED3, IRGQ, SRC, DLEU7, ZNF30, ZNF410, KCNH6, SLC7A1, QTGAL, PHLDB3, MAP1A, PVR, FTCD, ALDH1A2, NOP56, YIPF2, FSD1, LRFN3, RDH11, CRK, CRTC1, GNA11, RRP1B, CCDC106, LSM14B, ATP23, G6PD, PITPNM1, RNF26, RPRML, DMXL2, EIF1AX, TMEM121B, FASTKD5, XIAP, TIMP2, JKAMP, MSL3, NDRG4, UNKL, FNDC3A, BEGAIN, KICS2, MFSD11, GNAL, LHB, FAM234B, KBTBD7, PEAK1, CDR2, FANCA, ARMCX2, ELL, SLC1A6, HCN4, SLC47A1, LTBP2, TEDC1, R3HDM4, CHM, ZNF592, HAPLN4, KLHL26, PNPLA3, SHROOM2, ARHGDIA, WIF1, MED26, BAIAP3, ZBTB7A, SYN3, CBLN2, OSBP2, TP53RK, KCNN1, INSM2, ATRX, NOMO3, SULF2, XYLT2, GTPBP3, SRRM4, PNMA6A, CS, DOP1B, ZNF780B, WDR7, PTMS, CBFA2T3, C19orf12, SREBF2, EVL, PIGQ, CDH8, NALF2, UPF3B, EIF5, RNPS1, CHRNA5, NPTXR, NUP50, ERCC2, SLC2A11, MPND, TTI1, KCNG1, KCND1, ZNF835, STEEP1, TUBG2, CHRNA3, GOLGA8H, MARCHF9, IL17RA, ELAVL1, REX1BD, PARPBP, ARMCX1, LMAN1L, NAPG, LRFN1, OXGR1, MAP7D2, G6PC3, SMIM45, CDH2, SUGP2, CDH22, SLC25A15
Column: elife-70779-fig8-data2.xlsx-Raw_enrichment_results-Unnamed_1021
Caption: of the adjusted p-value of each term. See also Figure 8—source data 1 and **Figure 8—source data 2**  Enrichment results of the genes in the consensus module (colored ‘turquoise’)

Genes (210): C19orf12, SHISAL1, UPB1, GART, RAB37, PBX4, EDN3, TMEM35A, USP22, ANKRD52, ADCYAP1, ALDOC, NPTN, RFC5, ARMCX2, TOMM34, STX1B, SULF2, CA11, SMIM45, GLG1, RILP, TRIM37, SIM2, ZNF574, SMARCA1, HS3ST2, HRH3, CELF5, BRMS1L, TTC8, SUGP2, AREL1, SLC16A7, RASGRF1, FSD1, GSG1, POLR1G, COL6A1, SEMA6B, CBLN1, ACY3, ZFR2, RTL5, IL17RA, TNFSF9, PTPRA, B4GALT6, GH1, GRIP1, CLCN7, CPEB1, CACNG3, CDADC1, NKRF, SYP, MAFG, UNC13A, ZNF587B, ZNF780A, TTC9C, CHRNA7, SPRYD4, ZKSCAN2, ATP9A, UBXN6, BEAN1, CREB3L3, TMEM121B, ASGR1, YARS2, IGF1, GPR162, LZTS3, TMEM38A, LARGE1, PKMYT1, RAP2A, CIT, KREMEN2, USP5, RNF26, CDH7, ZNF223, SLC39A9, PNCK, CPLX3, NLGN4Y, RAB40C, PEX26, NETO1, UBL3, CCR10, AKAP8, LIN7B, CBX6, KCNB1, C15orf61, REX1BD, ABCA3, CALM3, EVPL, GFOD2, ZNF287, NR4A1, H4C16, POLE, TCP10L, SLC7A8, PDE4C, LINGO1, BLCAP, GEMIN4, CBX8, CACNA1G, CHMP1B, PAFAH1B3, TTLL12, NAP1L3, ZNF582, APPBP2, VWA8, TP53RK, UNKL, SELENOV, CNKSR2, HDX, XPOT, DLK1, TRMT61A, AP1S2, KISS1R, SPPL2C, PDCD2L, HAS1, EPN3, COASY, ZNF610, TOM1L2, FBXO34, MPPED1, NTHL1, PPIP5K1, EIF2AK4, MPND, UNC119B, MSL3, FXYD7, PEG3, ARMCX3, HDAC5, INSYN1, ATRN, GRIPAP1, GTSE1, BEGAIN, HSPA8, RYR1, TIMM29, C1GALT1C1, KBTBD6, ST8SIA3, SLC25A42, RNASEH2B, KCNH4, PIK3R2, RORA, GATD3, RDH11, USP2, DEGS2, TMOD2, FAM161B, NHS, C17orf100, IKBKG, ALPK3, PPP1R9B, CCNE1, SLC9A6, PGS1, TOMM40, SEPTIN3, CRTC1, TMEM255A, ZNF317, CD276, ALKBH6, INPP5J, FRMPD4, ATP23, ZNF575, TMEM191B, TMSB15A, GOT2, RTN1, RDH12, TUBGCP5, TMEM59L, MED16, ZNF778, SLC32A1, EIF1AX, NPEPPS, TXNRD1, ST3GAL2, CYP27B1, GNAL, SPIRE2, CDIPT
Column: elife-70779-fig8-data2.xlsx-Raw_enrichment_results-Unnamed_1022
Caption: of the adjusted p-value of each term. See also Figure 8—source data 1 and **Figure 8—source data 2**  Enrichment results of the genes in the consensus module (colored ‘turquoise’)

Genes (215): SCG5, TLN2, EIF4ENIF1, PRR19, ACYP1, HOMER2, TTC9B, KISS1R, YBX2, P3H3, NOTUM, NEDD4L, AP1M1, PEX26, DLK1, CLEC4G, TCF25, ZKSCAN2, KCNJ12, SIX4, RHBDL1, DGKH, MPPE1, NT5DC3, NTRK3, LSM14B, MAGEL2, SLC5A3, MAGEC3, MAPRE2, GRIN2B, TIMM8A, VSTM2L, CBX4, ACTR5, KPNB1, PPP1R3E, DGCR6, GLOD4, HS3ST4, DDRGK1, BICDL1, AP3B2, CABLES2, DOK6, PDZD4, SPATA2, RAI2, ZNF528, WARS1, PTGIS, CLMP, GRIA3, ZNRF1, CCNE1, PKP2, BEX5, USP2, MAPK8IP3, GAREM1, SMG8, MPPED1, RTN4RL1, KLHL26, ZNF668, SGSM1, FRMPD4, LPIN2, THY1, ULK3, KCTD2, ACTN1, DACT3, UPK1A, FOSB, DKC1, ANKRD34C, THAP11, CCNF, HLCS, ZNF181, GLS2, PPP1R37, KATNAL1, CHMP1B, LHB, CYP1A1, GAL, IDH3A, YEATS4, CES3, GNS, SPPL3, KDM5D, TINCR, ADISSP, CS, ARMCX2, IL34, CNKSR2, ENO2, CAPN12, BUB1B, ANKRD24, WIZ, TSHZ3, PKD1, CYP24A1, FZR1, NUP50, METTL2A, RAB3A, PGAM5, AVP, RETREG3, PACSIN2, CMTM1, MAPT, ZNF180, TFE3, ATP6V0A1, SMARCA4, COQ6, EARS2, SEZ6L2, XPNPEP2, HEATR3, TOM1, HSP90AA1, ARMC6, FAM133A, XRCC1, IPO5, INSYN1, MAP2K5, GLRA2, SSTR1, TDP1, KCNS1, TIMP2, DEDD2, NPIPA7, HROB, CRTC1, C19orf73, XIAP, KBTBD7, UBXN6, TUBA8, ZNF667, CPNE7, SULF2, SLC35F4, ZNF562, SLC16A7, H2AJ, RDH12, SULT4A1, SEPTIN3, KLHL34, SYNJ1, PTGR3, CLIP3, CACNA1G, CNTNAP1, LEO1, PPM1H, KPNA3, CLCN7, WSB2, ZNF14, CCDC144A, BAG5, CERK, DLG4, INSL3, GID4, CBARP, CACNA1F, SPATC1L, HOMER3, CD276, PLEKHD1, EID2B, TMEM59L, BORCS8, NMRK2, METTL1, CLDN6, TIPE1, SCN4A, KRT86, CA10, TOM1L1, CKMT1B, INTS6, RBBP7, GPRASP1, TMEM223, TMED3, AIRE, CBX7, ZNF549, PKMYT1, SEPTIN6, EID3, ZNF610, PABPC1L2B, ZNF814, GALR2, FAM222B, APOOL, KCNB1, CMTM4, SIN3B
Column: elife-70779-fig8-data2.xlsx-Raw_enrichment_results-Unnamed_1023
Caption: of the adjusted p-value of each term. See also Figure 8—source data 1 and **Figure 8—source data 2**  Enrichment results of the genes in the consensus module (colored ‘turquoise’)

Genes (210): COASY, MC1R, THY1, IDS, BEX5, DRG2, DPY19L2, TTI1, VAC14, TTLL1, ZBTB7A, PTPRS, GALNT16, CBARP, ARMCX1, STOML1, TTC3, INSYN1, TRAPPC2, CCDC177, CERK, TBC1D30, NCAN, TPM1, TEDC2, ADISSP, HSD11B2, SLC35E1, PNPLA5, CA7, PPP1R16B, WDR74, KCNN1, ARMH4, RNASEH2B, TMEM191B, RAB26, ZNF682, CBLN2, SPATA2L, C19orf73, DET1, AFG3L2, BTBD1, CLTCL1, KIF21A, AKAP11, FSD1, B4GALT5, ZNF529, NPIPA9, SEC23A, KCNB1, KCTD13, GRAMD1B, TMED3, ZNF711, TUBG1, STRN4, TLK2, ATP23, KRT81, HOMER3, CACNG5, PABPC1L2A, SS18L1, TAOK3, STRC, TRAF3, BCAS4, UBOX5, EFNA2, ZNF30, GNB3, ARMC7, YJEFN3, NKPD1, FAHD1, OPA3, PRR14L, SLC22A17, DDX28, YBX2, L1CAM, SAFB, PACSIN2, TAFA2, RTL1, ZNF780B, KDM8, UPF3B, WDR25, PTGES3, NEURL4, RNF157, NOS2, TMUB2, MPP1, TESMIN, MRM3, CDC50B, MYRFL, VWA8, DCAF12L2, PDE4C, REPS2, AP1M1, SLC17A7, PTGIS, ACTN1, WBP11, AKAIN1, COX11, KLHL34, ZNF222, TMSB15A, ANKRD27, YPEL2, MPPE1, BECN1, RBFOX3, SPC24, PNPLA3, HNRNPL, CFAP410, FAM219B, C12orf43, TSHZ3, WDR24, RNF152, GALR1, DACT1, MAPK6, RAB35, TMEM145, LIN52, CHAF1B, UBE2L5, DHRS13, UBFD1, PLD6, TINCR, SUGP2, UTP14A, SLC39A6, MAGIX, XIAP, TAFA5, PRR36, SKOR1, PPP1R13B, ZNF534, SGSH, CDC25B, ZNF526, HSP90B1, RBP5, TUBA8, CA10, GPRASP2, TOX3, KLHL26, ANKLE2, ZFP28, OCEL1, CRTC1, DNAJA4, DIAPH2, NOL4, AP1S2, SNURF, STK24, MAPK8IP3, ESRRB, GLRA2, PSMC1, DPH1, HS3ST4, MIP, ZSCAN1, NPHS1, PRSS8, CCNP, RASD2, ZFP1, SLC12A6, RAC3, ATP7B, GRK3, LMAN1L, TBKBP1, TJP3, DOK5, PTCHD1, GRIK4, SYNGR1, PIGT, EDC4, PIN1, C12orf75, IFNAR1, GID8, CLCN5, PVR, MINAR1, ARL17A, H4C16, BICDL2, PCNT, SH3KBP1
Column: elife-70779-fig8-data2.xlsx-Raw_enrichment_results-Unnamed_1024
Caption: of the adjusted p-value of each term. See also Figure 8—source data 1 and **Figure 8—source data 2**  Enrichment results of the genes in the consensus module (colored ‘turquoise’)

Genes (208): CRABP1, NUDT10, MPHOSPH8, MOCOS, DNAJC28, CKMT1A, INO80C, ULK3, NLK, EPB41L3, PLPPR2, SSBP4, BABAM1, ZNF213, TM6SF2, TUBB3, CA12, SLC8A3, MAP3K10, DEPDC5, UBXN6, ZDHHC15, CLSTN3, AMN, SPRYD4, PTPRO, ATXN7L3, PANX2, TDRD9, MEGF8, USP5, SIRT4, DHX40, ESRP2, H2AJ, JPH4, FAHD1, SACK1D, CES5A, CHRM1, KCNMB4, KDM8, GABRB3, TM6SF1, SP6, ADNP, ALKBH6, ALG11, TINCR, ABCD2, PROSER3, HSP90AA1, BEGAIN, HSPH1, STOML1, RAP1GAP2, MED26, SEZ6L, QPCTL, BLOC1S3, TRAPPC6B, DNASE1L1, SLC39A9, BEX1, CASKIN1, DCAF12L2, RRAD, ZFR2, NETO1, PPM1H, RNF113A, FANCA, CORO2B, PLD3, RPP25, CBLN4, MEIOB, INTS6, SPRYD3, FOXRED2, CALM1, GALNT16, IGHMBP2, EPS15L1, SAFB, SAMM50, CYB561, LPCAT4, HRH3, ANKRD27, MINAR1, ZNF28, AP5S1, GSG1L, GLRA2, TNK1, TMEM121B, TOM1L1, EIF2S3, GLT8D2, FASTKD5, TBC1D24, HLF, DISP2, CEP76, CHRNA4, DMWD, SLC16A7, DYRK1A, TTLL1, FBXO27, BRCC3, TMEM185A, DACT1, VSTM2B, PTGES3L, LONP1, ZNF223, TBCEL, SLC17A7, DGKH, SMARCA1, SYP, ANKRD24, ARNT2, KICS2, NSF, SIM2, PNPLA3, MLX, ENOX1, PLK5, AFG3L2, PCDH19, DGCR6, DGCR2, MTHFD1, FLCN, SUDS3, SEZ6, SYNDIG1L, TDRD12, DAAM1, SLC32A1, MBTPS2, CDC25B, SHFL, MGAT3, GNB1L, EFNA2, DOC2A, WFDC2, TUBG2, SUGP2, PRIM1, PRMT1, RAB3A, CIC, SLC26A11, PRPSAP1, TGFBR3L, BCAS4, CILP2, IRF2BPL, TM9SF2, ATP6V0D1, BCL2L10, TNFRSF11A, ZNF567, GRIK4, MESP1, FKRP, CRTC1, MCAT, ZNF470, B4GALT5, TRPM2, DCTN5, CBX8, CAMKK2, ZSCAN18, ARMC6, ABR, RBBP7, ARMCX3, NHS, FBXL16, NEURL4, GPRASP1, TOMM40, EIF1AX, ALG12, KCNG2, FASN, AP1S2, ADAT1, ALKBH5, ISLR2, SCN3B, CACNG4, HSD11B1L, GPRASP3, PRSS36, JPT1, WIF1, CALB2, ARHGAP36, NUAK1
Column: elife-70779-fig8-data2.xlsx-Raw_enrichment_results-Unnamed_1025
Caption: of the adjusted p-value of each term. See also Figure 8—source data 1 and **Figure 8—source data 2**  Enrichment results of the genes in the consensus module (colored ‘turquoise’)

Genes (206): MIEF2, GABRQ, WBP11, NAB2, DPY19L2, SPATA2, MOV10L1, MLST8, GDI1, PBX4, PNPO, RHOXF1, DEF8, ZSCAN2, OR1F1, ACTR5, FHOD3, FSD1, ATP7B, VAT1L, CSTF2, TPCN2, MN1, MIEF1, ENDOV, CBX4, GPRASP2, YWHAH, FBXO33, CNFN, AURKA, PAFAH1B3, PRDM15, PPP1R3F, SUGP2, REPS2, ZBTB25, MLLT1, ANGPTL6, RUNDC1, RTN3, GJD2, SNAPC2, REXO1, CSNK1D, NLGN2, CLPTM1, CACNG1, RBFA, AP1S2, OCRL, SMARCA1, ARHGAP35, WNT3, ARMCX2, RTL10, CABP1, MEIOB, CRK, ADAM20, NUDT11, DENND6B, PLEKHD1, CHP2, CPT1C, CHRNA3, B3GLCT, GABRA5, YEATS4, HSD11B1L, ELAVL3, SLC2A13, CCR10, PCCA, MCAT, PTRH2, KNSTRN, GNAO1, SLC39A6, TBCEL, TMEM97, LZTS3, PHLPP2, CTCF, MESP2, TDRD12, SLC35E1, PANK2, FAM219B, SEMA6B, GNG13, TCEAL1, STK26, SYNGR3, ZNF229, SCAF1, POLR2A, NPHS1, TIMM8A, THUMPD1, ARHGAP28, SCAMP5, GPATCH1, CES3, GLS2, RAB39B, RIC8B, PTGR3, EXOC3L2, TTC7B, PLEKHA5, SC5D, SPIRE2, WDR76, SLC25A42, IGFBP6, SEH1L, SRRM4, CABLES2, TTC9B, ATP6V0C, PTCHD1, MAPK3, DBF4B, RNF34, MYPOP, YJEFN3, ZNF875, CACNG2, TOP1, DHRS2, ARNT2, ZNF544, CNKSR2, SBK1, ZNF839, PSPC1, HERC1, PVALB, ENO2, SYAP1, KCNQ2, RAI2, MOCS3, PGK1, AKAP11, CYP1A1, LRFN1, HLCS, DDA1, PARVB, TMEM38A, MED9, UBE2O, ATCAY, GART, CKAP2, CCNE1, DGCR2, TXNRD1, ZNF329, PYDC1, DMWD, SEPTIN5, GSG1L, ASPG, TMX3, SLC39A9, CIPC, LONP1, ARMC6, ZNF468, SLC2A14, PDK3, TUBA8, LTBP2, PTPRR, SLX9, TTLL12, JKAMP, SIAE, SERP2, ACOT8, SMIM17, P2RX5, EIF5, ELL, SAMM50, MMD, CEP76, PDE4C, ADNP, CEMIP, DAAM1, CCDC47, ZNF382, PLA2G15, PWWP3A, GGA3, GNB5, DLK1, TAFA2, GIT1, HIPK4, XPOT, RETREG3
Column: elife-70779-fig8-data2.xlsx-Raw_enrichment_results-Unnamed_1026
Caption: of the adjusted p-value of each term. See also Figure 8—source data 1 and **Figure 8—source data 2**  Enrichment results of the genes in the consensus module (colored ‘turquoise’)

Paper: PMC9005191 (part 93 of 167)
